Paper: PMC12009953
Gene lists read by software from the paper's tables and supplementary files (Rummagene). Names were converted to human gene symbols, whatever the organism studied; row order is not kept.

Column: fncel-19-1578138.nxml-TABLE_2-Gene_protein_target
Genes (5): WWC1, PSEN2, APP, BACE1, PSEN1
